Gene lists read by software from the paper's tables and supplementary files (Rummagene). Names were converted to human gene symbols, whatever the organism studied; row order is not kept.

Genes (6): EGFR, LPCAT1, LPCAT2, LPCAT3, LPCAT4, PTAFR
Column: fonc-10-557280.nxml--Unnamed_0
Caption: 4.3%, 4.3%, 2.6%, 5.6%, 4.9%, and 3% of the cases, respectively, as shown in **Table 1**  Cases of cervical cancer patients with increased expression of the genes listed (TCGA, Firehose Legacy study, n = 304)EGFRPAFRLPCAT1LPCAT2LPCAT3LPCAT4cPLA2

Paper: PMC7773908
